Paper: PMC12358477
Source: Rummagene, which extracts columns of genes from supplementary tables. Genes are given as human symbols even where the study used another organism, and not in the table's order.

Column: DataSheet1.pdf-0-Unnamed_0
Genes (56): IL17C, CCL23, IL13, CCL7, TNFRSF11B, CX3CL1, LIFR, ADA, IL20RA, CCL2, CDCP1, CXCL5, CCL28, IL10RB, CXCL8, KITLG, IL4, S100A12, TNFSF14, CCL13, CXCL11, AXIN1, CXCL6, CCL11, CCL8, CCL19, MMP10, SULT1A1, IL18, CD244, STAMBP, IL33, NTF3, NRTN, CD8A, SIRT2, CD40, ARTN, VEGFA, CD6, CD274, TNFSF11, HGF, CST5, CXCL10, TSLP, IL2RB, IL6, DNER, CXCL1, CD5, IL7, TNFSF12, CXCL9, SLAMF1, GDNF

Column: DataSheet1.pdf-6-LIF; DataSheet1.pdf-8-LIF; DataSheet1.pdf-10-LIF; DataSheet1.pdf-12-LIF
Genes (23): SIRT2, TNFSF10, TSLP, CCL2, STAMBP, TNFRSF9, CCL8, NRTN, MMP10, VEGFA, SULT1A1, LIFR, TNFSF14, CCL13, OSM, NTF3, KITLG, TNFSF11, CCL7, TNFRSF11B, SLAMF1, CD274, TNFSF12
